Paper: PMC10539272
Source: Rummagene, which extracts columns of genes from supplementary tables. Genes are given as human symbols even where the study used another organism, and not in the table's order.

Column: 13555_2023_Article_1004.nxml--Function
Caption: Statistically significant changes in gene expression for each treatment group are shown in Table **2**  Statistically significant changes in gene expression versus the vehicle control groupRAL 0.05%Keratinocyte differentiationCASP14KRT1KRT14KRT10TP63Barrier functionCLDN1CLDN7DSC1DSG1FLGGRHL3TGM1DesquamationExtracellular matrix breakdownGrowth factor/pigmentationGrowth factor/wound healingHydrationImmune responseInflammationTNF
Genes (13): GRHL3, KRT10, KRT14, DSC1, TNF, CLDN1, KRT1, CLDN7, TP63, DSG1, CASP14, FLG, TGM1
